Paper: PMC10987088
Gene lists read by software from the paper's tables and supplementary files (Rummagene). Names were converted to human gene symbols, whatever the organism studied; row order is not kept.

Column: elife-90532.nxml-Table_2-Analytes; elife-90532-supp2.xlsx-analytes_Xmap-analytes; elife-90532-supp2.xlsx-sentinel-phosphosite_annotation-SENTINEL
Genes (10): IGF1R, GSK3B, TSC2, RPS6, MAPK8, CREB1, PTEN, GSK3A, MTOR, STAT3

Column: elife-90532-supp1.xlsx-FLT3-ITD_PKN-Pre-PKN_derived_from_SIGNOR_resource
Genes (59): ATR, CREB1, BRAF, BAX, BAD, GAB2, PTEN, STAT3, PTPN1, XPO1, TSC2, JUN, GAB1, PARP1, CHEK1, PIM1, GSK3B, IGF1, INSR, FLT3, GSK3A, MDM2, GRB2, GRB10, MTOR, CHEK2, NFKBIA, MCL1, MAPKAPK2, MYC, PKM, KIT, SHC1, CDKN1A, TNF, TP53, BCL2, RB1, MAPK8, TLR4, S100A9, MAPK14, PDPK1, CTNNB1, STAT5A, CEBPB, RPS6KA1, IRS1, IGF1R, IKBKB, KRAS, TNFRSF1A, PTPN11, SOS1, AKT1, ATM, CBL, NOTCH1, STK11

Column: elife-90532-supp1.xlsx-FLT3-ITD_PKN-Unnamed_4
Genes (63): NFKBIA, TSC2, STAT3, KRAS, TSC1, IGF1R, CDKN1A, PKM, GRB2, BCL2, KIT, BAX, FLT3, MCL1, MAPKAPK2, CEBPB, IRS1, STAT5A, SHC1, MDM2, XPO1, H2AX, ATR, PDPK1, PKD2, JUN, GAB2, RPS6KB1, RAD51, TNFRSF1A, SOS1, STK11, PTPN1, TLR4, MAPK8, MAPK14, PIM1, GSK3A, CBL, S100A9, TP53, RPS6KA1, MYC, INSR, AKT1, PTPN11, PARP1, MAPK1, ATM, CHEK2, CREB1, RB1, GRB10, PTEN, GSK3B, NOTCH1, MAPK3, MTOR, BAD, GAB1, BRAF, CHEK1, CTNNB1

Column: elife-90532-supp1.xlsx-FLT3-ITD_PKN_sif-Pre-PKN_derived_from_SIGNOR_resource_in_SIF_format
Genes (51): PDPK1, IKBKB, RPS6KB1, SHC1, ATM, CHEK1, PARP1, GRB10, RPS6KA1, CTNNB1, FLT3, CBL, NFKBIA, MYC, IGF1R, MAPKAPK2, BAX, BCL2, GSK3B, MAPK8, CREB1, TNFRSF1A, RB1, XPO1, GAB2, MAPK14, GSK3A, KRAS, INSR, KIT, GRB2, BAD, IRS1, MCL1, STAT5A, JUN, BRAF, PTPN1, PTEN, MDM2, CHEK2, RPS6, PTPN11, TNF, TSC2, GAB1, STAT3, SOS1, AKT1, MTOR, TP53

Column: elife-90532-supp1.xlsx-FLT3-ITD_PKN_sif-Unnamed_2
Genes (53): RPS6, XPO1, MAPK3, CBL, SHC1, GRB2, GAB2, MAPK14, SOS1, NFKBIA, CTNNB1, INSR, PDPK1, KIT, GRB10, CHEK1, H2AX, KRAS, IRS1, TNFRSF1A, MAPKAPK2, PARP1, MCL1, CDKN1A, AKT1, MAPK8, BRAF, PTEN, CREB1, RPS6KB1, TP53, STAT3, ATM, STAT5A, MDM2, RPS6KA1, GAB1, GSK3B, BAD, BAX, MYC, MTOR, PTPN1, CHEK2, IKBKB, JUN, TSC1, RB1, BCL2, MAPK1, TSC2, PTPN11, GSK3A

Column: elife-90532-supp1.xlsx-ProxPath_phenotypes_table-Unnamed_1
Genes (11): CREB1, TSC2, MAPK14, GSK3B, MAPK8, MTOR, AKT1, STAT5A, RPS6KB1, STAT3, KRAS

Column: elife-90532-supp4.xlsx-normalization_betatubulin-RAW_DATA; elife-90532-supp4.xlsx-median_sd-MEDIAN
Genes (7): IGF1R, PTEN, TSC2, RPS6, IRS1, INSR, GSK3B

Column: elife-90532-supp7.xlsx-Sheet1-Supplementary_file_7
Genes (44): CARD11, ACD, CCND2, BIRC2, CALR, CD274, BCL2, ASXL2, CCND1, ARID1B, CASP8, CBFB, ATRX, ABL1, AKT1, BCL10, BCL6, BCORL1, CD70, BCOR, BRAF, BTG2, ALK, ANKRD26, BCL11A, CCNE1, BLM, CD28, CD79A, CBL, CD22, BTK, ARID2, ASXL1, CCND3, ARAF, CCR6, CD58, ATM, B2M, ARID1A, BCL7A, BIRC3, BTG1

Column: elife-90532-supp7.xlsx-Sheet1-Unnamed_1
Genes (44): CD79B, CUX1, FAT4, CDKN1B, CEBPA, ELANE, CTNNB1, CDK4, CIITA, CDKN2A, CSF1R, ETNK1, ERBB2, CSF3R, FAT1, CD83, CRBN, ETV6, EZH2, CDKN2B, FAT3, DNMT3A, CNOT3, CHEK2, DIS3, CDKN2C, ERBB3, FBXO11, DTX1, EBF1, EP300, FBXW7, CTCF, CXCR4, EGFR, EGR1, DDX3X, FAS, CREBBP, EGR2, DDX41, CKS1B, CYLD, CDK6

Column: elife-90532-supp7.xlsx-Sheet1-Unnamed_2
Genes (42): H2AC17, FLT3, FGFR2, IRF8, ITPKB, H2AC11, H2BC5, HLA-A, ID3, H1-5, HRAS, IRF1, FOXO1, IRF4, IGH, H2BC12, IDH1, JAK1, IL7R, H3C8, GNA13, IKBKB, IKZF3, GATA3, GATA1, GPR34, JAK2, HLA-C, H3C2, GTF2I, GNAS, FGFR1, FGFR3, H2AC6, H1-2, HLA-B, IDH2, H1-3, IL2RG, IKZF1, H1-4, GATA2

Column: elife-90532-supp7.xlsx-Sheet1-Unnamed_3
Genes (43): NFKB2, MECOM, KMT2D, MYC, KRAS, MAP3K1, MGA, NFKBIE, MSH6, NFKB1, MET, KLF2, KMT2A, MEF2B, LTB, MSH2, JAK3, KLHL6, KDM6A, MYB, MPL, MYD88, NF2, NFKBIA, NPM1, MPEG1, KMT2C, KIT, MAP2K4, NFE2, NSD2, MED12, NF1, NRAS, LCK, NTRK1, MTOR, NOTCH1, MAP2K1, NOTCH2, NFKBIZ, LMO2, MCL1

Column: elife-90532-supp7.xlsx-Sheet1-Unnamed_4
Genes (44): SETDB1, PIM1, SETD2, PDS5B, PDCD1LG2, PTPN2, PRKCB, SETBP1, PTPN11, PDGFRB, SF3B1, PPM1D, PIK3CD, PIK3CB, P2RY8, PDGFRA, PTEN, POT1, RB1, ROS1, RPS15, PIGA, PAX5, POU2AF1, PHF6, RAD51, PIK3CA, RHOA, RASA2, RUNX1, PTCH1, REL, SAMD9L, PRDM1, PLCG2, POU2F2, PTPRD, PTPRC, PRPF8, RAD21, SF1, RCOR1, SAMD9, PTPN6

Column: elife-90532-supp7.xlsx-Sheet1-Unnamed_5
Genes (41): TET2, STAG2, TERT, TMSB4X, TNFAIP2, STAT6, WT1, TNFAIP3, TENT5C, SRC, CDC50A, XPO1, SGK1, SYK, TCF3, STK11, TBL1XR1, SMARCB1, TLR2, ZFP36L1, SRSF2, SH2B3, SPEN, ZRSR2, STAT5B, UBR5, SMC3, TP53, SMARCA4, U2AF2, SOCS1, TNFRSF14, SUZ12, U2AF1, TNF, SPIB, VAV1, THRAP3, TRAF3, SMC1A, STAT3

Column: elife-90532-supp9.xlsx-OncoKB_mutations-Unnamed_2
Genes (120): MAP2K1, RTEL1, CIITA, NBN, ARID1A, SH2B3, KDM6A, EP300, FAS, ATM, PIK3R1, ID3, PTEN, STAG2, NOTCH1, WT1, PTPN11, TOP1, DNMT3A, MSH2, NOTCH2, FLT3, SMAD4, NPM1, ARID1B, ARID3A, MAP3K1, IRF1, RBM10, NFKBIA, ACTG1, ARID2, PIK3R2, MED12, DAXX, TCF3, FBXO11, NOTCH3, HLA-B, TCF7L2, BCORL1, PRDM1, CHEK2, ETV6, FAT1, SETD2, SMAD3, BCOR, AKT1, EP400, JAK1, PTCH1, RAD50, MGA, HNF1A, BIRC3, B2M, KMT2B, IRF8, DDX3X, KMT2C, BLM, TSC2, NF1, MAX, TNFRSF14, CIC, CALR, DTX1, CYLD, FBXW7, PHF6, CBL, NF2, HLA-C, CREBBP, CASP8, RAD21, JAK2, PAX5, PTPN2, ASXL1, SMARCB1, BRCA2, RB1, PARP1, EZH2, GATA3, ASXL2, TET2, FUBP1, INPPL1, TNFAIP3, FANCA, CTCF, ATR, TP53, STK11, SPEN, DIS3, KMT2D, KMT2A, CRBN, MAP2K4, CDKN2A, MSH6, SMARCA4, CUX1, ALK, HLA-A, BAP1, ATRX, SUZ12, RUNX1, KDM5C, ZRSR2, BCL10, CBFB, RAD51, POT1

Column: elife-90532-supp9.xlsx-RNAseq_normalized_log2_counts-Unnamed_1; elife-90532-supp9.xlsx-RNAseq_z-score-Unnamed_1
Genes (251): THRAP3, BLM, BTG1, PIK3CB, NRAS, TMSB4X, CBFB, H3C4, H1-2, TET2, RAD21, H2BC12, SETD2, GNAS, RAD51, H2AC14, SPEN, MSH6, H2BC17, IRF4, USP22, HLA-F, EZH2, TCF3, H2AC11, H2BC13, PTEN, RPL11, ARID1B, MAP2K1, RHOA, XPO1, IKZF3, SRC, ARAF, U2AF1, NOTCH2, BCL7A, GNA13, LOC102724594, HFE, DNMT3A, MCL1, FBXW7, GATA2, MED12, CCND3, BRAF, UTY, TENT5C, PRDM1, CNOT3, P2RY8, MAP3K1, ACD, ASXL1, FBXO11, IL7R, CDK4, MTOR, ABL1, WT1, H1-4, PRKCB, MPL, KLF2, STK11, ANKRD26, CDKN2C, QKI, CTSA, H2AC6, CUX1, TNFAIP3, PIK3R1, UBR5, VAV1, FAS, SETDB1, JAK3, PTPN2, ERBB2, SAMD9, IL2RG, ARID2, CCNE1, RASA2, SF1, HRAS, RPS15, TBL1XR1, NSD2, CXCR4, JAK1, DDX41, PLCG2, BCORL1, TLR2, SRSF2, ATRX, MYC, CD58, BCL10, NFKBIZ, H2BC9, NF2, NFKB1, NAP1L4, MSH2, CTNNB1, SF3B1, CBL, CD83, FGFR1, B2M, PIK3CD, NOTCH1, NPM1, STAT6, H3C2, CEBPA, PIM1, DIS3, CIITA, CALR, H2AC12, BCL2, U2AF2, NOTCH2NLB, IKBKB, ARID1A, PTPN11, SRP19, H2BC5, ZFP36L1, CASP8, IRF1, NFKB2, CYLD, STAT5B, LCK, ASXL2, PRPF8, KMT2A, ITPKB, BIRC2, NF1, H2AC18, H2BC21, PDS5B, JAK2, HLA-E, STAG2, SSBP2, PHF6, FLT3, HLA-C, ETNK1, DDX3X, CDKN1B, IRF8, H1-5, CREBBP, HLA-B, IDH1, PTPN6, GRK3, MYB, SYK, MPEG1, AKT2, POT1, CD79A, H2AC20, SMC1A, IDH2, CARD11, GTF2I, PPM1D, MGA, ATM, KLHL6, CTCF, ELANE, CRBN, PIGA, PIK3CA, IKZF1, EP300, RUNX1, SGK1, NFKBIE, SUZ12, CDK6, BTK, CDC50A, H2AC17, CHEK2, GRK2, RB1, STAT3, BCOR, TNFRSF14, NFE2, SELL, SH2B3, TRAF3, BTG2, H2BC18, PTPRC, CSF3R, THOC5, STAT5A, SMARCA4, H2AC13, BIRC3, TP53, SAMD9L, NFKBIA, KMT2D, FOXO1, MYD88, BCL6, KRAS, SMARCB1, HLA-A, ETV6, KDM6A, H2AC16, KMT2C, CD79B, SMC3, H2BC8, H2BC11, AKT1, CSF1R, H1-3, POU2F2, GATA1, H2AC19, H2BC4, H2BC7, NOTCH2NLA, NOTCH2NLR, KIT, CD22, H2BC15, LTB, TNFAIP2, REL, MAP2K4
